Paper: PMC8012390 (part 2 of 2)
Gene lists read by software from the paper's tables and supplementary files (Rummagene). Names were converted to human gene symbols, whatever the organism studied; row order is not kept.

Column: 41467_2021_22312_MOESM4_ESM.xlsx-Supplementary_Table_2-Unnamed_46
Genes (315): EPSTI1, NR1D1, TBC1D3D, LTBP1, E2F1, HERC5, MELK, PHACTR1, TLR5, OAS1, PFKP, CORO2B, B3GNT8, FHL3, FAR2, DAPP1, KCNIP4, SESN1, LTK, SEMA6C, KIF14, CDHR1, IFI6, ROR2, E2F2, SPC24, HRK, CENPN, CDCA2, LAMP3, IFI44, UBE2C, MB21D2, FGF9, MAD2L1, CPNE5, ADAMTS10, RAD51, NUSAP1, SMAD1, MFAP3L, RRM2, KIF18B, TLR7, TEDC2, DOCK7, SNX22, BCL2L14, OAS3, ZWINT, DDIT4L, LY6E, CHRNE, NCAPH, CXCR3, CEP126, TGFA, ZNF608, CMTM4, VLDLR, CENPW, PTPN13, CDYL2, MX1, DDX60L, MACROD2, CDK1, CDC45, TSPOAP1, PNPO, CDCA5, FAAH, CDKN3, E2F7, CIMAP1B, IFIT1, BRCA2, HJURP, MPPED2, TMEM139, ISG15, PARP9, CISH, IFIT3, PCK2, PLEKHA7, JUP, MX2, PAQR4, RORC, IFI44L, SPECC1, HOXB7, HERC6, RSAD2, ERICH3, CMPK2, ANLN, MYB, OASL, SIGLEC1, ADAM12, TRIM25, RBM24, FAM111B, CDCA7, RIGI, LGR4, CENPE, GOLGA7B, PLK4, ETV7, USP18, NBL1, IL1R1, GLB1L3, SCRN1, LTBP2, MID2, SPTLC2, SLC22A31, CASP7, TYMS, P3H4, NDC80, STIL, IFITM3, SPATS2L, LAP3, ME1, COLQ, HELZ2, HDGFL3, ITSN1, IFIH1, XAF1, PHLDA3, PDE4B, SETD7, RAB34, CDK14, FERMT2, TEX14, FGD2, FCRL5, SOCS2, IFIT2, TBC1D30, BRIP1, SCO2, MAPK11, ZC3H12D, TPM2, ASPM, EXT1, RASGRP3, FAM43A, IL17RE, EBF4, CCNA2, SQLE, BIRC3, CKAP2L, CCNE2, KIF4A, BMAL2, JAK2, B3GNT9, HES4, DTX3L, IFI35, PDCD1LG2, UBE2L6, TUBB6, ESCO2, STAT1, MCAM, SAMD9L, SLC27A2, NPDC1, UHRF1, KNL1, CYP2E1, DDX60, MTHFD2, CCNB1, SSC5D, TMEM117, ZNF532, SPSB1, KLRB1, TYMP, TRIM22, FABP5, SAPCD2, ANKRD6, FANCI, MAP7D2, GCNT2, BIRC5, EPHB2, ANXA5, PSAT1, FOXM1, AURKB, WARS1, GPRC5B, THRA, FBXO39, H2AC6, MCM4, H2AC11, COL5A1, WWC2, DLGAP5, KIT, CEP15, GINS1, CLSPN, HLA-DRA, JPT1, OTOF, FBXL8, NKAIN1, C1GALT1C1, MCOLN3, LGALS3BP, IRF7, ORC1, TPX2, H2BC12L, BUB1B, TSPAN13, AFMID, TMEM178B, IRF4, GBP1, NCAPG, OAS2, HDX, CEP55, MYBL2, SLC4A10, ECT2, REC8, KLHDC7B, CD24, CENPF, SPC25, ZFYVE9, MARCHF10, PGAP1, ASF1B, PER3, DNMT3B, TANC2, BST2, H1-0, PLSCR1, MTHFD1L, PCNA, MKI67, TICRR, SP140, KLHL32, PLCB1, TRAT1, RBBP8, TRIM7, SIGLEC9, ARL6IP5, LMNB1, DYNC2I2, TASL, SESTD1, CTH, TOP2A, SCART1, GBP4, KIAA1217, ARAP3, KIF20A, TPBG, CDHR3, LAG3, RMI2, CD74, BRSK1, H2BC12, DACT1, FEZ1, CCNB2, SCN1B, SAMD9, DTL, KANK3, CEACAM1, CDC25A, EIF2AK2, SMC4, KIF11, KIF5C, TNFSF10, PRSS22, SGCD, CYTH3, NALF2, IFI27, SPRY1, LGALS9, PLPP2, TK1, PIM1, STAT2, DNAI3

Column: 41467_2021_22312_MOESM4_ESM.xlsx-Supplementary_Table_2-Unnamed_48
Genes (548): BUB1B, MAPKAPK3, IRF4, RAD54L, MYL6B, NCAPH, AURKB, DDX60, JPT1, KLHDC7B, ISG20, ZCCHC2, UHRF1, COL13A1, MAPK11, LTBP2, PRC1, TLR5, CEP15, CDCA2, RHOU, FERMT2, ISG15, NOXA1, SNX21, CDH23, GNB3, FSCN3, UBE2L6, SMC4, FEZ1, SAMD9, CGREF1, CENPE, SAMD9L, SPSB1, TRAT1, PARP9, H2AC11, ZNF347, MCM6, TTK, CXXC4, ZBTB32, SCAI, HERC5, CARMIL3, PCBP3, IFI27, FABP5, KIF11, SP140, USP18, PYCARD, H1-0, SPATS2L, SHCBP1, RAD51, HEY2, PELI2, KIFC1, B3GNT9, NFIA, NPTX1, BRCA1, QPRT, RARG, ZNF683, PARPBP, PLK1, FLT4, ZBP1, SPRY1, EIF2AK2, SETD7, CTPS1, ZNF595, XAF1, TANC2, MX1, PTPN13, FBXO39, ESPL1, NPDC1, ORC1, TGFA, PSME2, C1GALT1C1, TYMP, SERPINE2, RIGI, MYD88, GRAMD1B, ASPM, MMP28, ARL6IP5, LGALS9, BRIP1, HMMR, IFI44, GLDC, INTS7, MAMDC4, SLC40A1, ME1, MAP1A, EBF4, RUMY2, SHANK1, NRN1, TNS1, SMIM10L2A, VLDLR, DMRT2, TPM2, OR7D2, DDX60L, RBBP8, SPC24, ESCO2, SMAD1, NFIX, NRM, CLDN5, ZNFX1, FAM43A, CYTH3, GLB1L3, ROR2, CTH, FANCI, PSAT1, BST2, TGFB3, HDGFL3, METTL24, USP43, FBXL8, GPC3, CENPM, MCAM, CCNA2, ANLN, TASL, BIRC3, PALS2, DHCR24, DAPP1, RMI2, IFI6, LMTK1, HLF, ACAT1, TICRR, TYMS, MYORG, CASKIN2, POC1A, THRA, IL1RAP, CCNB2, MND1, PALS1, SCN1B, NR1D1, WARS1, VSIG10L, KIF20A, BMAL2, MPPED2, SQLE, MCM2, CEACAM1, BCL2L14, IFIT2, PSTK, H1-2, MELK, HSF4, BUB1, LAG3, H2BC12, PBK, COLQ, IRAK2, CENPN, TROAP, CCDC88A, REC8, TIMELESS, GBP3, ZNF665, CASP7, SIGLEC9, MT1E, PRSS22, NEXN, MOCS1, ERICH3, IL26, WWC2, TRIM69, GPRC5B, KIT, AGBL4, LMNB1, SNTB1, KRT73, GINS1, COL5A3, SMC2, PLK2, H2AC6, DEPDC1B, OVGP1, UVSSA, IL1R1, ADAMTS10, OAS2, CEND1, KCNIP4, VEGFA, CXCR3, NDC80, PSMB9, ZNF83, LAMP3, PCK2, SOCS2, IRGM, RTP4, TEDC2, TGM2, CDHR3, ETNK2, SCD, DEPDC1, CDT1, SLC22A31, PKDCC, BCL2, PLK4, DOCK7, SPECC1, KANK3, DAB1, IFITM3, MFAP3L, PDCD1LG2, CMTM4, CMPK2, PAQR4, PHLDA3, UBE2T, MARCHF10, LPAR3, EPSTI1, HYI, NEIL1, NR3C2, LTK, SMTN, IRF7, TMEM170B, GBP4, TRIM17, VIPR2, SOWAHC, KLRB1, IFNGR1, SGCD, CEP55, TBC1D3D, SORBS2, TSPAN17, SCRN1, RANBP17, RAB34, FOXM1, TRIM21, MCOLN3, CD70, PKMYT1, PGAP1, MYBL2, IDH2, FGF9, ZWINT, CHMP5, ZNF532, TRIM25, TRIM7, TNFSF10, PPP2R3A, PFN2, CHAF1A, EZH2, OTOF, TXN, SKA2, STRADB, RSAD2, CDC20, LGR4, SIGLEC1, PATL2, KIF4A, PRX, ZCCHC14, DNMT3B, DTL, SSBP2, CCNB1, TRANK1, TRPC1, HELZ2, HES4, BRCA2, PTTG1, ARAP3, CD38, WNT2B, CENPV, PLEKHA7, FDXR, SKA3, ZNRF1, SEMA6C, PDGFB, IFI16, TK1, DACT1, GSAP, AFF2, USP30, PTPDC1, TRAFD1, KNL1, E2F2, RAI14, ACOT7, USP13, GPSM2, PRICKLE2, KRT72, PARP12, TMEM178B, MTHFD1L, DRAP1, RORC, PLCB1, MKI67, GAS1, TBC1D30, KIF14, GPR155, SP100, MICB, CDCA5, CDH24, FZD3, ITSN1, CDS1, SLC16A1, SRR, PNPO, TFDP1, EXT1, APOL1, AASS, KIF5C, CDC25A, COTL1, C1orf198, NNMT, FHL3, NKAIN1, DYNC2H1, PDZD2, MCM10, CCNE2, SLC27A2, GSTA4, PRR11, RNF175, MYB, DYNC2I2, RGCC, UGT3A2, GINS2, RASGRP3, CHRNE, GOLGA7B, ANKRD6, TEX14, PER3, HOXB7, PML, IFI35, CKAP2L, EXO1, P3H4, IPO4, CREB3L3, GNAL, KIF18B, HJURP, RRM2, CDK1, SCART1, OASL, PIM1, LGALS3BP, SPTLC2, ECT2, SLC1A5, KIF23, CDCA8, E2F7, H2BC12L, STIL, BIRC7, SPRED1, OAS1, GCNT2, GTSE1, RNF130, NCAPG, HDX, TAP1, FHIP1A, FAM111B, CD40LG, HERC6, GBP1, FAR2, IFIH1, MATCAP1, POLH, DTX3L, MT2A, PIM2, TRIM22, CEP126, OAS3, SLC29A1, CDYL2, LY6E, KLHL32, SESTD1, ZNF75A, ZFYVE9, AFMID, TOP2A, PARP14, ANXA5, TMEM8B, AURKA, CDC45, ASF1B, GALNT12, SLC4A10, PRDX4, HMGB3, NEK2, DDIT4L, PLSCR1, ADAR, MAD2L1, CHEK1, PFKP, E2F1, CDCA7, PCNA, BCL2L11, MCM4, IRS2, DLGAP5, AKR1C2, CENPW, MID2, CLSPN, FBXO6, MX2, NUSAP1, TMEM117, CYP2E1, TRAK2, RUVBL1, UBE2C, SPC25, JUP, STARD9, RAD51AP1, SERPING1, STK31, CDC6, ARRB1, E2F8, JAK2, FZD8, STAT1, KIF18A, TAFA2, CNP, KIF15, FKBP5, WNT7A, IFIT1, MTHFD2, RACGAP1, COL5A1, SLC16A11, DLG2, LAP3, KCNH4, NAP1L3, DKK2, ZC3HAV1L, SPRED2, BIRC5, NEIL3, PDE4B, DNAI3, IFI44L, PLXNB1, SAPCD2, MEGF6, SESN1, STAT2, CISH, ETV7, CKS2, SLC44A3, NALF2, IFIT3, CNR2, CIMAP1B, CDKN3, CFAP210, TPX2, IFITM2, AIG1, TUBB2B, LINGO4, LTBP1, TRIP13, CENPF

Column: 41467_2021_22312_MOESM4_ESM.xlsx-Supplementary_Table_2-Unnamed_52
Genes (551): STRADB, RMI2, IFI35, GBP1, CHRNE, TLR5, CKAP2L, SPECC1, CDC45, MX2, CDC20, ASPM, FBXO6, KIF5C, DRAP1, SMC2, METTL24, MAP1A, IRF7, GINS1, SLC44A3, CCDC88A, GNAL, MFAP3L, HYI, LMNB1, CISH, OVGP1, HERC5, CENPN, CHAF1A, ESPL1, C1GALT1C1, CEP55, JUP, DDIT4L, CENPV, STIL, OAS1, MCM2, RNF175, OAS2, PARP9, FAM111B, FZD8, B3GNT9, HELZ2, GBP4, COL5A3, EXO1, HERC6, CMPK2, IFIT1, TIMELESS, KIF15, DTL, CENPF, GCNT2, DNMT3B, MTHFD2, CCNE2, LGR4, CENPM, MAMDC4, SPC25, RAD51AP1, IFIT3, BIRC7, CNP, IRAK2, SCAI, DOCK7, VLDLR, CDH24, UBE2T, LGALS9, CD70, TROAP, SMC4, H2BC12, LTK, PRICKLE2, GALNT12, BIRC3, ANKRD6, GPRC5B, HMMR, CIMAP1B, SOWAHC, ECT2, KIF11, NFIX, TASL, ITSN1, NOXA1, SPSB1, FERMT2, VIPR2, KIFC1, ZNF683, IL26, FEZ1, BCL2, EXT1, TMEM8B, CDCA2, CREB3L3, IL1RAP, PALS1, ZC3HAV1L, LY6E, ADAMTS10, SQLE, WNT2B, BUB1B, PDCD1LG2, PBK, SCN1B, DACT1, VEGFA, NAP1L3, CDH23, RAD51, TAP1, KIF4A, GRAMD1B, HJURP, CD40LG, TPM2, PCK2, CCNB2, H1-2, IRS2, CTPS1, RNF130, EBF4, SPATS2L, PLK2, BRIP1, SCART1, CHEK1, CXCR3, ZNF83, DYNC2I2, PDZD2, RORC, SPC24, GLB1L3, FAR2, SCO2, NR3C2, RSAD2, TUBB2B, SLC16A1, KIF18A, FDXR, MEGF6, RTP4, PER3, BCL2L11, LAP3, USP43, NR1D1, CCNA2, CASKIN2, GINS2, TEX14, PRC1, ESCO2, RRM2, SLC16A11, MAPK11, UHRF1, SLC27A2, PLXNB1, SHANK1, EIF2AK2, CENPW, TNFSF10, LAG3, ZNF75A, NNMT, H2AC11, CEP126, LPAR3, IPO4, SESN1, MYORG, USP18, COL5A1, IFITM2, MCOLN3, ZNF347, TGM2, BRCA1, NCAPG, RAI14, UGT3A2, MCM4, E2F8, EPSTI1, FZD3, PAQR4, CCNB1, ACAT1, NDC80, ANLN, WWC2, MT-ND3, MAD2L1, GAS1, MYL6B, STAT2, IFITM3, TMEM117, THRA, SP100, CYP2E1, EZH2, IFI16, CDS1, NRM, FHIP1A, GPC3, HEY2, TOP2A, IFI44L, OR7D2, TRIM17, PFN2, PRDX4, UBE2C, SOCS2, MYD88, TGFA, SPRED2, CEACAM1, MYB, GSTA4, USP13, TK1, TGFB3, E2F7, ETV7, RASGRP3, TYMP, FSCN3, GTSE1, DYNC2H1, KANK3, HDX, HMGB3, TRANK1, TTK, MOCS1, H2AC6, ARAP3, AURKA, SKA3, NEIL3, ZNF595, OTOF, RACGAP1, MT1E, GOLGA7B, MATCAP1, ZFYVE9, XAF1, FABP5, TMEM170B, DHCR24, NRN1, CDKN3, NUSAP1, SLC40A1, SIGLEC9, CENPE, RUMY2, WNT7A, CTH, LTBP1, PLEKHA7, CGREF1, RAB34, FLT4, TXN, APOL1, SHCBP1, TMEM178B, STAT1, HOXB7, SLC4A10, PARP14, RAD54L, CDYL2, REC8, BST2, IL1R1, CDCA8, ZNF665, GNB3, ARRB1, BMAL2, MTHFD1L, MAPKAPK3, KLHL32, DDX60, MARCHF10, HSF4, CASP7, PDE4B, IFNGR1, ISG20, ARL6IP5, PCBP3, SLC1A5, SORBS2, CEP15, TSPAN17, E2F1, PRSS22, ETNK2, ACOT7, CFAP210, IFI27, KLHDC7B, JPT1, TRIP13, SERPING1, KIF20A, KIF14, DLGAP5, MX1, OASL, CARMIL3, RARG, PTPDC1, MID2, SMIM10L2A, HLF, FBXL8, GBP3, PLK4, SAMD9L, NPTX1, GPSM2, PYCARD, NEIL1, SEMA6C, MT2A, CDC25A, AKR1C2, SLC22A31, NEK2, TRAFD1, C1orf198, H1-0, PSAT1, LAMP3, LGALS3BP, TRPC1, GPR155, PKDCC, MCM10, PTTG1, ORC1, DLG2, MICB, GSAP, USP30, MPPED2, CXXC4, STARD9, AIG1, ZWINT, PLSCR1, INTS7, AFF2, E2F2, MYBL2, COTL1, PCNA, TRIM22, RHOU, PIM1, KRT73, COL13A1, TRIM25, PIM2, KRT72, SESTD1, CDT1, MCAM, NFIA, H2BC12L, P3H4, FAM43A, COLQ, MELK, RUVBL1, SCD, DEPDC1, NCAPH, NKAIN1, PHLDA3, SNX21, MND1, POLH, RANBP17, FHL3, LMTK1, CDCA5, VSIG10L, KIF23, ZBP1, ZNRF1, IRGM, LTBP2, NALF2, TPX2, BRCA2, NEXN, PFKP, CD38, IRF4, KNL1, PARPBP, KCNIP4, TBC1D30, TNS1, CYTH3, ROR2, ME1, IFIT2, TBC1D3D, BHLHE40, PPP2R3A, GLDC, TEDC2, KLRB1, SCRN1, DDX60L, POC1A, PNPO, AURKB, CDK1, ADAR, AFMID, SKA2, SETD7, DKK2, CDCA7, IFI44, DAB1, ZNF532, CEND1, TRIM69, SAPCD2, PSME2, SSBP2, TYMS, CHMP5, PTPN13, PML, ZNFX1, AASS, FBXO39, MMP28, PDGFB, SERPINE2, TRIM21, AGBL4, DNAI3, ERICH3, PKMYT1, TFDP1, HES4, SRR, SPTLC2, SLC29A1, SMAD1, KCNH4, PATL2, FANCI, DMRT2, UBE2L6, CNR2, TRAK2, PSMB9, PGAP1, PSTK, TRAT1, ANXA5, SP140, JAK2, KIF18B, TANC2, CMTM4, IDH2, PELI2, SAMD9, SNTB1, ZCCHC2, KIT, WARS1, SIGLEC1, FKBP5, FGF9, SMTN, DTX3L, TRIM7, DEPDC1B, BIRC5, SGCD, TICRR, PLK1, BUB1, SPRY1, ZBTB32, ISG15, ASF1B, QPRT, MCM6, CDC6, UVSSA, FOXM1, OAS3, MT-ND1, RBBP8, LINGO4, PLCB1, PRR11, CLDN5, HDGFL3, PRX, STK31, MKI67, NPDC1, IFI6, ZCCHC14, RGCC, SPRED1, RIGI, BCL2L14, IFIH1, PARP12, CLSPN, TAFA2, DAPP1, CDHR3, CKS2

Column: 41467_2021_22312_MOESM4_ESM.xlsx-Supplementary_Table_2-Unnamed_54
Genes (100): H2BC12, OAS2, HDX, HRK, TBC1D3D, DDX60, CDK14, MX1, PARP9, DNAI3, CEND1, ZC3H12D, IFI44L, HDGFL3, AFMID, KNL1, IL26, H2AC6, GPRC5B, ZNF608, RAB34, FERMT2, IFIH1, COL5A1, IFIT1, EIF2AK2, IFI44, LAMP3, SLC22A31, NPDC1, TSPAN13, JUP, OAS1, TYMP, CEP15, PFKP, FHL3, KLHDC7B, MACROD2, XAF1, CDCA7, MAD2L1, CPNE5, USP18, APBB2, PLPP2, BCL2L14, TEAD2, KHDRBS2, OTOF, TASL, RSAD2, SCART1, TMEM178B, H2BC12L, IL17RE, CD24, CISH, PDE4B, PCK2, CMPK2, SESN1, PTPN13, LY6E, NR1D1, B3GNT8, PHACTR1, TRIM25, FAR2, IFI27, IL4I1, STAT1, CC2D2A, PSAT1, KCNH8, SNX22, LINGO4, DAPP1, MPPED2, NALF2, DTX3L, MCOLN3, SMAD1, IRF7, NDC80, FCRL5, CIMAP1B, COL19A1, MCAM, MYRFL, OAS3, BRSK1, HERC5, DACT1, IFI6, LGALS9, LTK, EPSTI1, KIAA1217, CYP2E1

Column: 41467_2021_22312_MOESM4_ESM.xlsx-Supplementary_Table_2-Unnamed_58
Genes (101): KCNH8, IFI6, PSAT1, HDX, MCOLN3, LINGO4, SCO2, ZC3H12D, TBC1D3D, DDX60, MPPED2, STAT1, SMAD1, XAF1, FERMT2, LTK, IFI27, H2BC12, MX1, KNL1, PFKP, CMPK2, NR1D1, PCK2, CDCA7, CYP2E1, HERC5, H2BC12L, JUP, CD24, EPSTI1, PDE4B, NPDC1, CDK14, SNX22, CC2D2A, TRIM25, EIF2AK2, PTPN13, COL19A1, RAB34, IL4I1, AFMID, IFI44L, RSAD2, SCART1, LGALS9, MACROD2, DTX3L, PLPP2, CISH, IFI44, SLC22A31, DACT1, HDGFL3, BCL2L14, GPRC5B, FHL3, MAD2L1, TSPAN13, KHDRBS2, TASL, COL5A1, FAR2, DNAI3, ZNF608, H2AC6, BRSK1, IFIT1, CIMAP1B, TYMP, LY6E, KIAA1217, USP18, OAS3, LAMP3, FCRL5, PHACTR1, PARP9, TMEM178B, IL26, DAPP1, B3GNT8, NALF2, IRF7, OAS2, SESN1, IL17RE, IFIH1, OTOF, KLHDC7B, APBB2, CEP15, MYRFL, CEND1, CPNE5, HRK, TEAD2, NDC80, OAS1, MCAM

Column: 41467_2021_22312_MOESM4_ESM.xlsx-Supplementary_Table_2-Unnamed_66
Genes (666): DAPP1, HTRA1, PYCARD, MYO1D, RCN1, DTX3L, RPP25, JPT1, KMO, DDX60L, MYRFL, MAP1A, LY6E, PPP2R3A, SESTD1, TOP2A, MRPS18B, FABP5, PSAT1, LTBP2, PLXNB2, VDR, ZNF528, ROR2, TMEM117, TRADD, MID2, WDHD1, MS4A1, BMAL2, CENPN, ZCCHC2, MACROD2, HTR6, TSPOAP1, CLCN4, CD79A, FGD2, LHFPL2, DEPTOR, ABCB1, TSPAN9, CDCA7, MAPK11, NCAPG, RSAD2, DRAP1, SPIB, TTK, FERMT2, EZH2, GINS1, CHEK1, ITSN1, ERICH3, PCK2, CENPU, KIF20A, EIF2AK2, PLD4, SHCBP1, TCF4, NDC80, BANK1, KRT74, DDIT4L, EXT1, GPRC5B, APOL1, KANK3, FZD8, SNX7, IRAK2, BLNK, TRIM7, PLPP2, IFIT2, SKA2, ANLN, MYD88, CEP126, TGM1, GOLGA7B, RAVER2, HS3ST1, NPDC1, CLIC4, FGF9, MDK, USP18, EBF4, IL1R1, PTTG1, TRAK2, ABCA1, LGALS3BP, OAS1, MELK, GPR155, XAF1, DNAAF11, TBC1D3D, CIMAP1B, TRANK1, BIRC3, ZNF83, CD72, IFI44L, KIF4A, ADAM19, TEDC2, KIF15, SLC16A11, PHACTR1, PPM1K, CDC6, ADAP2, CELA1, DEPDC1, CRB2, UVSSA, KLHDC7B, SOCS2, MARCHF10, PLSCR1, CENPW, PLXNB1, CDC20, DDX60, IFIT5, TMEM191B, ZBP1, MCAM, CEACAM1, SQLE, CYTH3, ASPM, FHL3, TPM2, SELL, PCNA, TNS1, POU2AF1, WDFY4, NT5C3A, NEIL3, HRK, CDC45, CACNA2D4, IFI16, HYI, ESCO2, GLB1L3, RASL11A, TMEM255A, H2BC18, TYMP, SLC29A1, CISH, CPNE5, SCN1B, GPR15, CDHR3, TRIM21, KLHL32, SAMD9, LEPR, JAK2, IFI27, SESN1, TRAFD1, EML5, PSD3, PFKP, MTHFD1L, TIMELESS, TGFA, PLXNA4, IRGM, BCL2, OAS2, FANCI, DNMT3B, SLC26A11, PTPRO, DAPK1, HLA-DMB, FAAH, MMP28, KIF18B, PLK4, PAM, PLS1, IFIH1, YBX3, HASPIN, AFMID, SAPCD2, POLQ, BIRC5, PRRG4, TICRR, MOCS1, MAD2L1, WNT11, CKAP2L, CENPM, STARD9, BIRC7, BRCA1, IFI44, TRIM5, CARD10, AURKA, FAM43A, PBX1, CLEC17A, GPSM2, H1-2, ISG15, DLGAP5, UBE2T, LPAR3, RMI2, ZWINT, CTSF, LAMP3, FLT4, TMEM191C, H2BC12L, CD79B, STAT1, RBBP8, PRSS22, B3GNT9, DERL3, RACGAP1, DHCR24, FAM111B, NALF2, TLR5, IFI6, USP13, SEPTIN4, BRIP1, H2AC6, SWAP70, SPC24, EMP1, HES4, HELZ2, NRN1, VLDLR, STAG3, SETD7, KLRB1, RRM2, HBEGF, CHPT1, TGM2, KNL1, MCM10, BRCA2, SMIM10L2A, RIGI, PRX, MT2A, ZNF595, SMC2, ICA1, KCNH8, MEF2C, FCRL2, KHDRBS2, C1orf198, PARM1, ZNF233, CLBA1, NR1D1, HERC5, VPREB3, RAD51AP1, MAP7D2, CDC25A, IGLL5, ZC3H12D, MKI67, PHLDA3, CDCA3, SLCO4A1, MX2, TGFB3, SSC5D, FLACC1, MYBL2, EPSTI1, ESPL1, CCDC187, CD86, CHMP5, GM2A, FKBP9, TMEM178B, VIPR2, CDYL2, MOXD1, TRIM25, TUBB6, FBXO39, TRPC1, PTK2, SPATS2L, CEP15, E2F8, COL5A1, TCL1A, DTX1, AURKB, KIF18A, PPFIA4, CDKN3, GNB4, CENPE, PTPN13, SLC27A2, PER3, CD22, RTP4, SCART1, OAS3, PLA2G4C, PSME2, GBP4, MYL6B, FIRRM, DYNC2H1, SP110, CDCA8, COL19A1, COL28A1, MTFR2, SLC22A31, HJURP, MCM6, LAP3, RGCC, PLCB1, ZNF860, HSH2D, ZNF532, ORC1, CTH, CORO2B, SEMA6C, TMEM14C, COLQ, BASP1, RUFY4, RARG, LINGO4, TFDP1, CLSPN, EDA2R, ZNF608, FMNL2, DOCK7, IL17RE, TYMS, CDHR1, PRDM5, MYOM1, ANKRD6, PARP9, BRME1, DDIAS, IRF7, CACNB1, LGALS9, IFIT1, SMAD1, HLA-DRA, CCNB1, NHERF2, E2F2, PBK, GLDC, CASP7, PDE4B, CAMK2N1, C1QA, C1GALT1C1, TNFRSF19, CDCA2, MCM4, APOBEC3A, MFAP3L, PRR11, E2F1, DOK3, MTHFD2, ADAMTS10, SYNPO, PLK1, DACT1, GCNT2, NCF1, IL26, ME1, NMI, UBE2L6, HDGFL3, FZD3, PSTK, LMNB1, CDK1, CREB3L2, SORBS1, CD180, ADCY1, TNFSF10, PML, ERRFI1, CHRNE, LRRK1, TMEM139, APBA1, CENPF, IL6, CD109, MCM2, H1-0, PNPO, IFIT3, DCLK2, PAX5, SKA3, SGCD, EGFL7, SPSB1, PARP14, JUP, HERC6, MAPT, GYPE, TYRO3, RPS3A, SMC4, SERPING1, AFAP1, CBX2, NEXN, ZBTB32, HMMR, ZCCHC14, RUMY2, SPECC1, SPRED1, ZNF600, KLHL14, H2BC12, WWC2, TNFRSF13C, CYP2E1, CD74, CDKN2C, CDH24, E2F7, DEPDC1B, IL1B, ECT2, REC8, SSBP2, P3H4, PARP11, EDA, PALS2, TASL, ASF1B, KIF23, BCL2L14, FOXM1, NUAK1, PDGFB, PLSCR4, POC1A, VEGFA, CNP, TSPAN13, TEX14, RAB34, FCER2, DENND5B, CXCL10, FCRLA, LOXL4, ISG20, PIM1, RAD51, CDK14, DNAI3, SNX22, ETV7, ITGA1, OASL, CGREF1, IFITM3, EVC, APBB2, PARPBP, FBXO6, TLR7, DTL, CEND1, ZNFX1, MT1E, THRA, DYNC2I2, PDCD1LG2, TTC21A, CDT1, DDX43, TRAT1, MMP8, SIGLEC9, H2BC5, ADAR, NKAIN1, IKZF4, FAM131B, UBE2C, SAMD9L, GOLGA8N, KIF14, STRADB, PLS3, TBC1D30, LOC124903372, CDCA5, TLR10, ZFYVE9, GBP1, STAT2, KCNH4, PARP12, SLC34A1, NOXA1, BTK, MYB, PCDH9, ALOX5, PGAP1, MTCL2, MX1, KRT73, CIITA, HMGB3, TANC2, STAP1, LGR4, KIF11, COL6A2, FAM81A, HDX, NUSAP1, MPPED2, HEY2, ZNF541, KCNIP4, CMPK2, INTS7, BUB1B, NCAPH, CLDN5, SUSD4, HFE, MARCHF1, BST2, PKDCC, KRT72, CIT, NEK2, NIBAN3, LTK, UHRF1, SORBS2, CMTM4, TREML2, CD24, MCOLN3, SPTLC2, IFI35, EPHB2, SPC25, MZB1, CXXC4, TLR1, CCNA2, CKS2, PIP5K1B, RASGRP3, LY96, CCSER1, BCL11A, FCHO2, DIAPH3, BCL2L11, FSCN3, OPN3, NFIA, NAP1L3, KIF5C, MAP3K6, FEZ1, FCRL5, STIL, SP140, TAFA2, GINS2, WARS1, LIF, NTN4, B3GNT8, CCR1, CD19, USP30, BATF3, PIM2, MMP17, CCNE2, KLF5, SKA1, TK1, SIGLEC1, CD38, CEP55, EBF1, PAQR4, TROAP, IFNGR2, OTOF, KIFC1, POGLUT2, METTL24, SCRN1, SEMA4C, IRF4, FBXL8, MOB3B, FAR2, GTSE1, TRIM22, EXO1, SLC16A1, TPX2, PRC1, POLH, H2AC11, TMEM200A, SP100, PDZD2, C3orf52, PKMYT1, DHX58, TRIP13, BUB1, CCNB2

Column: 41467_2021_22312_MOESM4_ESM.xlsx-Supplementary_Table_2-Unnamed_70
Genes (676): TCL1A, ZNF532, LY96, KANK3, PNPO, CREB3L2, PDGFB, TRIM25, ASPM, MEF2C, NPDC1, MMP8, CHMP5, OAS1, E2F2, ZBTB32, BRME1, PSTK, CCNB2, NCAPH, TAFA2, ZNF117, PLXNB1, PDZD2, RUMY2, GPRC5B, UBE2L6, USP30, PPP2R3A, CNP, SP110, GPR15, SHCBP1, FANCI, APOBEC3A, RPS3A, CHEK1, FEZ1, MOB3B, MT-CYB, SLC16A1, LMNB1, SCN1B, CEND1, DLGAP5, PRC1, OPN3, PRR11, GLB1L3, FAM81A, MCM10, CD22, IKZF4, RAD51, PLD4, TTC21A, TRADD, SNX7, BTK, PHACTR1, H1-0, H1-2, CDKN3, EDA, SOCS2, CD24, TCF4, CD72, PDCD1LG2, E2F7, FERMT2, CDCA7, TEX14, DCLK2, CDCA8, MT-ATP6, FOXM1, TICRR, MYRFL, IL1R1, PTPN13, ESCO2, IRGM, ABCB1, MFAP3L, PARP12, TRIM21, OAS3, LAP3, TEDC2, STRADB, KHDRBS2, RPP25, TREML2, DHCR24, PARP14, NR1D1, CDHR1, SERPING1, COL19A1, KCNH4, PLPP2, PTTG1, MYBL2, NEK2, ETV7, NEXN, BIRC3, KLHL32, HDX, PLA2G4C, SMIM10L2A, TMEM200A, COL28A1, PTK2, IFIT2, NCF1, HBEGF, SSC5D, C1QA, NHERF2, STARD9, TNFRSF13C, DDX43, KNL1, MMP28, PHLDA3, KRT72, HSH2D, CIMAP1B, TIMELESS, CASP7, FZD3, KRT73, IFI44, MARCHF1, RIGI, DEPTOR, STAP1, KRT74, MT-ND4L, UHRF1, RAB34, OASL, IFIH1, HRK, RRM2, TRIP13, WARS1, AFAP1, SMAD1, LHFPL2, H2BC18, NAP1L3, CDC45, TGM1, FLT4, MT2A, SCART1, BIRC5, CENPM, ADAMTS10, TRIM22, TANC2, CDC25A, MT-ND3, LOXL4, FGF9, TRIM7, OTOF, FAM43A, KIF18A, CMTM4, HERC6, ZNF600, STAT1, REC8, ANLN, IFI16, TYMS, ZCCHC14, SESTD1, FIRRM, ZFYVE9, SKA1, PFKP, PIM1, NFIA, JPT1, IFIT1, SLC27A2, IFITM3, PML, ANKRD6, HJURP, EGFL7, GCNT2, H2BC12, FCER2, KIF14, IFIT3, HASPIN, JAK2, MYB, RGCC, HLA-DRA, MAP1A, CENPF, FZD8, BRCA2, RACGAP1, CYP2E1, EBF1, SYNPO, PARPBP, ZNF233, SAMD9L, PCK2, METTL24, XAF1, NOXA1, ZNF541, CDKN2C, BLNK, DDIT4L, SCRN1, PLXNB2, DRAP1, APOL1, MX2, RAVER2, MT-ND2, MT-ND1, IRF7, LIF, KCNIP4, EIF2AK2, CYTH3, FAAH, CEP126, MT-ND5, PCDH9, LY6E, CD109, NT5C3A, VEGFA, DTL, MTHFD1L, CHPT1, KLHDC7B, SWAP70, PAM, ZBP1, NRN1, GYPE, SP140, CCNA2, MZB1, GPR155, IL26, LGALS3BP, MELK, MT-ND4, CCR1, C3orf52, ICA1, FLACC1, LPAR3, LAMP3, RBBP8, CKS2, SPTLC2, SORBS2, KMO, UBE2C, IFI27, DTX1, CACNB1, SCO2, BASP1, FAR2, JUP, ROR2, PDE4B, MOXD1, FKBP9, EVC, GPSM2, IFNGR2, SEPTIN4, TSPOAP1, MPPED2, BRIP1, RAD51AP1, HLA-DMB, CCNB1, FMNL2, FBXL8, CDH24, TUBB6, TK1, MAPT, KIF20A, TRPC1, CDYL2, HYI, IL1B, LGR4, POLH, IGLL5, LEPR, SQLE, SKA2, SLC22A31, PKDCC, SPATS2L, HDGFL3, FCHO2, DAPP1, MARCHF10, HERC5, PIP5K1B, CENPU, DOK3, RSAD2, FCRL2, HMMR, GINS1, KIF23, RASGRP3, MCM2, BST2, SEMA4C, TMEM255A, PRRG4, SPIB, RASL11A, ISG15, IFI35, POC1A, SLC29A1, WDHD1, UVSSA, WDFY4, ZNF83, C1orf198, PLS1, EML5, MDK, TRAFD1, CXCL10, TLR1, USP13, CAMK2N1, CIITA, FBXO39, CCDC187, CDHR3, RUFY4, SAMD9, CTH, IFIT5, RARG, PLXNA4, DDX60L, ALOX5, MTFR2, SPRED1, CCNE2, TSPAN13, ADAP2, DTX3L, AURKB, CD180, TPX2, TLR10, GINS2, DOCK7, KLHL14, SKA3, CELA1, SLC16A11, B3GNT9, H2BC5, CENPN, DACT1, KLRB1, MCAM, MTHFD2, FBXO6, SETD7, SLC34A1, VDR, NIBAN3, TMEM191B, SPC24, SMC4, BCL11A, STIL, KIF4A, IRAK2, H2BC12L, ERRFI1, PAX5, ADAR, EPSTI1, IFI6, TMEM191C, MYOM1, IL6, SMC2, LINGO4, TPM2, POGLUT2, SPC25, TSPAN9, EBF4, CEP55, ZC3H12D, PRSS22, PBX1, COLQ, SIGLEC1, BUB1, ZNF608, VLDLR, BMAL2, TNFRSF19, CD19, ASF1B, ZNF595, CLSPN, FAM111B, SSBP2, ABCA1, KIF5C, MCM6, CEACAM1, RCN1, H2AC11, TGFA, TROAP, MOCS1, DHX58, FAM131B, MS4A1, TMEM178B, VPREB3, CHRNE, TFDP1, SUSD4, DNMT3B, SELL, ECT2, SIGLEC9, SESN1, STAG3, BCL2L11, TRAT1, MYO1D, CDCA5, MT1E, COL5A1, PAQR4, MYL6B, CORO2B, MTCL2, FGD2, ORC1, GTSE1, SPECC1, TMEM14C, CD79A, CISH, HELZ2, CD79B, PER3, PLSCR4, EDA2R, SP100, CMPK2, BANK1, CDC6, EPHB2, MCOLN3, BIRC7, PBK, MAD2L1, LTK, CKAP2L, MYD88, DDIAS, TNFSF10, CDC20, TASL, RTP4, POLQ, GM2A, HTR6, ZCCHC2, CCSER1, DENND5B, MKI67, CDCA2, TRANK1, HEY2, NALF2, HFE, CLCN4, PYCARD, PSD3, PLS3, VIPR2, GOLGA8N, GLDC, CLIC4, CENPW, FCRLA, CACNA2D4, TTK, ESPL1, PKMYT1, GOLGA7B, CARD10, H2AC6, ADCY1, CDT1, CPNE5, PGAP1, CTSF, HMGB3, MT-CO3, TBC1D3D, PLCB1, KIFC1, DIAPH3, TYMP, DDX60, LGALS9, ITSN1, CD86, DNAI3, CDK1, B3GNT8, CENPE, SLCO4A1, PTPRO, EXO1, WNT11, PRX, PLK4, TGFB3, COL6A2, APBA1, GBP1, NCAPG, YBX3, CLEC17A, DEPDC1, SLC26A11, ADAM19, KIF11, PRDM5, CGREF1, PIM2, SAPCD2, GBP4, CDK14, FABP5, ME1, CLBA1, E2F8, PARP11, UBE2T, ZWINT, APBB2, WWC2, NDC80, P3H4, IL17RE, CD38, KIF18B, AURKA, ISG20, TBC1D30, C1GALT1C1, NUSAP1, E2F1, TRAK2, EZH2, LTBP2, NEIL3, PSAT1, NMI, DERL3, HTRA1, ZNF860, PARM1, PCNA, MID2, HES4, DAPK1, KCNH8, MX1, GNB4, TMEM139, TNS1, MMP17, PPFIA4, MAP7D2, SPSB1, AFMID, ERICH3, KIF15, NTN4, MAPK11, TLR5, INTS7, LRRK1, DEPDC1B, RMI2, FSCN3, FHL3, BUB1B, MACROD2, PLSCR1, BATF3, THRA, MAP3K6, CD74, SNX22, NUAK1, ITGA1, CIT, CEP15, BCL2, CDCA3, CBX2, ZNFX1, SGCD, PPM1K, IRF4, POU2AF1, ZNF528, TMEM117, NBL1, USP18, TRIM5, PARP9, IFI44L, CXXC4, KLF5, TYRO3, PSME2, FCRL5, PLK1, MCM4, CLDN5, MRPS18B, STAT2, CRB2, BCL2L14, BRCA1, EXT1, EMP1, DYNC2I2, DNAAF11, SORBS1, DYNC2H1, TGM2, NKAIN1, HS3ST1, SEMA6C, OAS2, TLR7, TOP2A

Column: 41467_2021_22312_MOESM4_ESM.xlsx-Supplementary_Table_2-Unnamed_72; 41467_2021_22312_MOESM4_ESM.xlsx-Supplementary_Table_2-Unnamed_76
Genes (31): DDIT4L, EXT1, PARP9, RORC, LTK, MPPED2, SMAD1, KIAA1217, EPSTI1, SPON1, CDCA7, IFI27, NALF2, LTBP1, CYP2E1, IL26, COL5A1, CXCR3, SCART1, PTPN13, FERMT2, ARL6IP5, NPDC1, HDGFL3, PFKP, STAT1, AFMID, DNAI3, USP18, FHL3, MAD2L1

Column: 41467_2021_22312_MOESM4_ESM.xlsx-Supplementary_Table_2-Unnamed_78
Genes (180): RRM2, ABCA1, SLC26A11, RAD51AP1, ZNF600, TRIB1, DTX3L, XAF1, USP18, IFI44L, MX2, CIMAP1B, DTX1, STAT1, MCM10, SAMD9, SAMD9L, MYO1E, SRD5A3, IL1B, GTSE1, TLR5, CTSL, ITGA1, IFIT1, IFIT2, GUCY1A1, PKMYT1, KLHDC7B, EMP1, MRPS18B, LY6E, CMPK2, TYMS, BUB1, CKAP2L, NEXN, CHMP5, MX1, BIRC5, SIGLEC1, MTCL2, OAS3, NUAK1, SGCD, LAP3, KMO, HSH2D, SERPING1, MACROD2, IFIT3, STAP1, TRIM22, POLQ, DYNC2I2, MYO6, SPATS2L, PLSCR1, CD79B, CENPM, HS3ST1, TLR7, TMCC2, BST2, CR1, FAM111B, PARP14, EGFL7, PGAP1, FGFRL1, PHACTR1, SUOX, OTOF, RUFY4, STX1A, FBXO39, STIL, TCF4, ABCD1, EIF2AK2, JUP, OAS1, FAR2, HRK, EXO1, ICA1, EPHB2, SAXO2, CD24, IFI44, HERC5, TTC21A, LPAR3, ADAP2, CDC14B, ERICH3, DDX60, CPNE5, ISG15, PLD4, RSAD2, IFI6, IFIH1, TNFRSF13C, AFAP1, GNB4, GPR155, DDX60L, SPC24, RMI2, TNFSF10, OAS2, DHX58, TSPAN9, MYBL2, EBF4, IFI35, CD38, DAPK1, TYMP, LGALS9, DAPP1, HELZ2, KNL1, LRRK1, APOBEC3A, IFI27, NKAIN1, WDR62, MOXD1, STARD9, TASL, UHRF1, BCL2L14, IRF7, VPREB3, BRCA2, ZFYVE28, TK1, RAPGEF5, TRIM25, SUSD4, CD180, PARP9, MTHFD1L, KIF18B, ZCCHC2, CCR1, RTP4, GPR15, SELL, JCHAIN, CCSER1, HVCN1, MYOF, ZWINT, STAT2, TAFA2, CENPF, IFIT5, SCAMP5, DNAJB5, CNP, HFE, H1-0, TROAP, SP100, RIGI, KCNC3, CDC45, PARP12, LAMP3, UNC93B1, HERC6, PSD3, TUBB6, DYRK4, LZTS1, EPSTI1, DENND5B

Column: 41467_2021_22312_MOESM4_ESM.xlsx-Supplementary_Table_2-Unnamed_82
Genes (189): LZTS1, MT-ND1, ABCA1, SIGLEC1, PARP12, LPAR3, SPATS2L, STAP1, LGALS9, BST2, CD180, POLQ, ISG15, SP100, VPREB3, MT-CO3, RMI2, EPSTI1, MACROD2, IRF7, SUOX, MT-ATP6, DHX58, RIGI, HERC6, PLD4, HELZ2, SGCD, FGFRL1, NKAIN1, CENPM, EBF4, CCSER1, MYO6, IFIT3, XAF1, TUBB6, SRD5A3, TLR7, TNFSF10, MOXD1, GPR155, RAD51AP1, CCR1, IFI27, CKAP2L, MTCL2, IFI44L, MT-CYB, RAPGEF5, MT-ND4, GTSE1, NEXN, CDC14B, SAXO2, LAMP3, RRM2, KMO, MTHFD1L, DYNC2I2, RSAD2, TK1, JCHAIN, OTOF, MYBL2, DTX1, PSD3, TNFRSF13C, H1-0, TMCC2, DAPK1, UNC93B1, DYRK4, TCF4, TYMP, TSPAN9, FAR2, NUAK1, TRIM25, EPHB2, HFE, IFIT2, IL1B, TASL, LAP3, MT-ND2, RTP4, HVCN1, PARP9, MCM10, TTC21A, PLSCR1, CMPK2, CD79B, HERC5, TAFA2, CPNE5, UHRF1, HSH2D, CHMP5, ABCD1, TLR5, IFI35, MYO1E, KCNC3, RUFY4, ZNF600, ZCCHC2, ICA1, TRIM22, ZWINT, STX1A, TROAP, APOBEC3A, STAT1, CNP, AFAP1, EGFL7, EMP1, MX1, OAS3, SERPING1, SPC24, PKMYT1, SCAMP5, FAM111B, PARP14, TYMS, EIF2AK2, BCL2L14, LRRK1, MYOF, SELL, PHACTR1, USP18, CDC45, KNL1, IFIH1, OAS1, CENPF, HS3ST1, DDX60L, ITGA1, STIL, SLC26A11, TRIB1, IFIT5, SUSD4, JUP, DDX60, DTX3L, SCO2, HRK, KIF18B, LY6E, GPR15, CIMAP1B, ZFYVE28, PGAP1, SAMD9, STARD9, IFI6, CD38, STAT2, BRCA2, MT-ND3, KLHDC7B, MX2, IFIT1, OAS2, CTSL, GUCY1A1, MT-ND5, MRPS18B, SAMD9L, BIRC5, ADAP2, IFI44, EXO1, BUB1, CR1, DAPP1, CD24, DENND5B, DNAJB5, WDR62, ERICH3, FBXO39, GNB4
